Gene lists read by software from the paper's tables and supplementary files (Rummagene). Names were converted to human gene symbols, whatever the organism studied; row order is not kept.

Genes (10): ATP5PF F10 F11 F12 F2 F3 F5 F7 F8 F9
Column: 13346_2024_Article_1548.nxml-Table_1-Code

Paper: PMC11445320
